Paper: PMC6763288
Gene lists read by software from the paper's tables and supplementary files (Rummagene). Names were converted to human gene symbols, whatever the organism studied; row order is not kept.

Column: elife-50530-supp3.xlsx-Sheet1-Unnamed_0
Caption: denatured at 85°C for 3 min and placed on ice. Fifty picomoles of b-antiH2rASO (**Supplementary file 3**)  This table contains the sequences of all oligonucleotides used in this study
Genes (10): BCCIP CD69 HNRNPA2B1 MGA NGDN PACS1 RB1 STK4 TP53RK YTHDC1

Column: elife-50530-supp1.xlsx-Sheet1-Gene_name
Caption: from HSUR2 samples with Control samples in three independent replicate experiments (Figure 1B and **Supplementary file 1**)  This file contains a list of HSUR2 targets identified by iRICC.Gene name, genomic coordinates, and ratios of HSUR2 sample pulldown versus Control sample pulldown
Genes (96): ABHD13 AKIRIN2 AKT1S1 ANAPC4 APLP1 ARGLU1 ASB8 ATF7IP AVEN BRAP C1orf216 CASP3 CBLB CBX7 CD48 CD69 CDKN2D CDYL CGGBP1 CNIH4 COX17 CPOX CPSF6 CSNK1D CYB5R1 DCAKD DDIT4 DIDO1 FAM76B FASTKD4 FBXL12 FDX2 GATD1 GFI1 GLCCI1 GTF2H5 H3-3B HMGB2 HNRNPA2B1 HNRNPA3 IER5 IP6K2 IRF1 ISCU KCMF1 KDM2A KIF1C KLF10 MAX MED28 MGA MID1IP1 MITD1 MRFAP1L1 NAXD NCK2 NCOA6 NIT2 NOAZFP OGA PACS1 PDXDC1 PNRC1 POLR2G PRC1 PRDM16 PRDX3 PRKACB RAB7A RASSF1 RGS3 RHOV RNF145 RPRM RRAGA SARAF SH2B1 SLC4A7 SMAD7 SNIP1 SNRPA SPCS1 SPSB2 SQSTM1 STK4 STOM TIPARP TMEM120A TP53RK TRAPPC10 TRIOBP VGLL4 YTHDC1 ZBTB7B ZDHHC5 ZFP36L1
